Source: Rummagene, which extracts columns of genes from supplementary tables. Genes are given as human symbols even where the study used another organism, and not in the table's order.

Genes (159): AHI1, ALKBH8, ANAPC7, ANTXR2, ANXA1, APOL1, APOL6, ARAP2, ATM, ATXN1, BAK1, BATF, BLVRA, BTLA, CD247, CD274, CD69, CD96, CDCA7, CEP85L, CERS6, CGAS, CHD7, CHMP5, CMTR1, CXCL10, CYSLTR1, CYTH1, DDX60, DIPK1A, DOK5, DTX3L, EGFL6, EIF2AK2, ELOVL7, EPSTI1, EVI2B, F5, FBXW10B, FYB1, GBP1, GBP4, GBP5, GCNT1, GIMAP2, GIMAP4, GIMAP5, GIMAP7, GIMAP8, GNG2, GPCPD1, GTSF1, GZMA, H1-4, H3C4, HDGFL3, HERC6, HIVEP2, HLA-DPB1, IFI27, IFI44, IFI44L, IFI6, IFIH1, IFIT5, IFITM1, IFITM3, IKZF1, IL18R1, IL18RAP, IL2, IL6ST, IRF4, IRF8, ISG15, ITM2B, JAK2, KCNK5, KIAA1143, KRAS, L3MBTL3, LAMP3, LAP3, LGALS9, LGALS9B, LGALS9C, LRRN3, LY6E, LYST, MAP3K1, MAPKAPK2, MBNL3, MND1, MRPS33, MX1, MX2, MYO1E, NCOA3, NDUFC1, NFIL3, NMI, NQO1, NT5C3A, OAS1, OAS2, OAS3, OTULINL, PALB2, PARP14, PARP9, PDE3B, PHF6, PIM2, PLAAT4, PLAC8, PLSCR1, PPFIBP1, PRKCH, PRKCQ, PTPRK, RAB2A, RGS1, RIGI, RMC1, RNF157, RPS6KA5, SAMD9, SAMD9L, SAMHD1, SAMSN1, SELL, SESN3, SFXN4, SLA, SLAMF6, SLC30A6, SLFN12L, SOS1, SP110, SPATS2L, ST8SIA4, STAP1, STAT1, STAT2, STAT4, STAT5A, STX17, STYXL1, TAGAP, TC2N, TMEM131L, TNIK, TOMM34, TRIM22, TSPAN5, UTRN, XAF1, ZNF17, ZNF841
Column: Table_2.xlsx-Sheet1-Gene_composition_of_the_T_cell_type_1_IFN_signature
Caption: with p <0.05 were included in the T cell type 1 IFN module ( **Supplementary File 2**)  Constituent genes of the T cell type 1 IFN module  Click here for additional data file

Genes (422): ABCB10, ACAT1, ACTR6, ADD3, ADGRG1, AEBP2, AGK, AGL, AIM2, ANP32E, ANXA1, ANXA2, AP1S2, APOBEC3C, APOBEC3G, APOBEC3H, ARAP2, ARHGEF3, ARV1, ASPM, ATF3, ATP11B, ATP1B3, ATP5F1C, ATP5MF, ATP5PB, ATP5PF, ATXN10, B2M, B3GAT1, BATF2, BIRC5, BORA, BST2, C12orf75, C1D, C1GALT1, C2CD5, C3orf38, CALHM6, CAND1, CAPZA2, CASP1, CASP3, CASP7, CCDC82, CCDC90B, CCL2, CCL5, CCNA2, CCNB1, CCNB2, CCNC, CCR5, CD160, CD164, CD38, CD47, CD48, CD52, CD69, CD8A, CD8B, CDC37L1, CDC7, CDCA7, CDK1, CDKN3, CEBPZ, CENPK, CENPM, CENPN, CENPU, CEP15, CEP55, CFL1, CHI3L2, CKS1B, CKS2, CLDND1, CLIP4, CLK1, CMPK1, CMTR2, CNBP, COMMD8, COPS2, COPS4, COX7B, COXFA4, CRTAM, CTSL, CTSW, CXCL10, CYCS, DCLRE1A, DDX60, DEK, DLGAP5, DNAJB9, DNAJC1, DOCK11, DPM1, DTL, DYNLT3, E2F7, EAF2, EED, EFR3A, EIF1AY, EIF2A, EIF2S2, ELMOD2, EMB, EOMES, EPSTI1, ERBIN, ESCO2, ETAA1, ETV7, EVI2A, EXO5, F2R, FABP5, FAM111A, FAM8A1, FAS, FASLG, FGFBP2, FYB1, GALNT1, GBP1, GBP3, GBP4, GBP5, GCH1, GCOM1, GFI1, GIMAP2, GINS2, GLRX3, GMNN, GNG2, GNLY, GOLGA6C, GOLPH3, GOPC, GPR65, GTF2H5, GTF3A, GTSE1, GZMH, HAT1, HAUS1, HERC5, HERC6, HINT1, HLTF, HMGB2, HMMR, HSP90AA1, HSPA13, IARS2, ID2, IFI27, IFI27L1, IFI44, IFI44L, IFI6, IFIH1, IFIT1, IFIT2, IFIT5, IFNG, IFNLR1, IGLL1, IL2RG, IMPA1, INSIG2, IRF7, ISG15, ITGA4, ITGAV, JAKMIP2, JCHAIN, KDM5D, KIAA1671, KIF19, KIFC1, KLF10, KLHDC7B, KLRC3, KLRD1, KLRK1, LAG3, LAIR2, LAMP3, LAP3, LDHA, LIMA1, LPAR6, LRPPRC, LTF, LY6E, MAD2L1, MANEA, MAP4K5, MAPKAPK5, MASTL, MATR3, MBNL2, MCM4, MCOLN2, MED18, MELK, MIS18BP1, MMADHC, MRPL13, MRPL16, MRPL22, MRPL40, MRPL42, MRPL47, MS4A4A, MT-CO1, MT1A, MT1B, MT1E, MT1M, MT2A, MTHFD2, MX1, MYNN, MZB1, MZT1, NAP1L5, NAT1, NCAPD3, NCOA7, NDUFA5, NDUFA9, NIPSNAP2, NKG7, NME1, NSMCE2, NUDT21, NUS1, OAS1, OAS2, OAS3, OASL, OTOF, PAIP1, PAQR3, PARP12, PARP9, PARPBP, PCLAF, PDCD1, PDCD10, PDCD5, PDGFRB, PERP, PFN1, PHTF2, PI4K2B, PIF1, PLAAT2, PLAAT4, PLSCR1, PNPT1, PNRC2, PPIA, PPIAL4A, PPP1R12A, PPP2R5C, PRC1, PRDX3, PRDX4, PRSS23, PSAT1, PSMA2, PSMA3, PSMA6, PSMC6, PSMD14, PSTPIP2, PTPN22, PTTG1, PYHIN1, RAB10, RAB27A, RAB6A, RAD50, RAD51, RAD54L, RAP1B, RAP2A, RAP2C, RBM3, RCAN2, RHOU, RNASE2, RNF138, RNF170, RNF19A, RNF6, RPL22L1, RPL39L, RPL7, RPL9, RPS4Y1, RPS4Y2, RPS7, RRM2, RSAD2, RSL24D1, RTCB, RTP4, SACM1L, SAMD9L, SAR1B, SEC23A, SEC24B, SEC61G, SERINC1, SERPINB9, SERPING1, SGO2, SH2D1A, SH3BGRL, SHLD2, SIGLEC1, SKA2, SLAMF7, SLC25A46, SLC27A2, SLC4A7, SLC66A3, SLC71A2, SLC7A1, SNAPC3, SNRPB, SNRPG, SNX13, SNX14, SPC25, SPG11, SRP9, SRSF10, SRSF2, STAM2, STAT1, STAU2, STK39, STOM, SUB1, TAB3, TASOR, TBC1D23, TFEC, TFRC, THAP12, THOC7, TIMM10, TK1, TMCO1, TMED5, TMEM106B, TMEM123, TMEM126B, TMEM135, TMX1, TNFAIP6, TNFRSF17, TNFSF10, TOGARAM2, TOP2A, TPX2, TRIM22, TRUB1, TSNAX, TWF1, TXNDC5, TYMS, UBE2L3, UBE2L6, UBR1, UHRF1, UHRF2, UMPS, UQCRB, USO1, USP1, USP18, VAMP7, VAPA, VIT, VPS13C, WDFY1, WDR41, XAF1, XPOT, XRN1, YOD1, YWHAE, YWHAQ, ZBTB32, ZC3H15, ZFAND5, ZFY, ZNF254, ZNF267, ZNF28, ZNF280D, ZNF714, ZNF727, ZNF738, ZNF85, ZNF92, ZNF99, ZRANB2
Column: Table_1.xlsx-Gene_list-Gene_composition_of_the_untreated_HIV_signature
Caption: HIV patient group compared to healthy controls were included in the HIV module ( **Supplementary File 1**)  Untreated HIV module gene composition, and all upstream regulators and Reactome pathways of the constituent 434 genes  Click here for additional data file

Genes (892): ABCA4, ABL1, ABL2, ACKR2, ACTL6A, ADAM15, ADAM8, ADCYAP1, ADIPOQ, AGT, AHR, AIM2, AIMP1, AIRE, AKT1, ALOX5, ANG, ANGPT2, ANO6, ANXA1, APBB3, APOC1, APP, AREG, ARF6, ARID3B, ARID5B, ARIH2, ARL16, ARNT, ASCL2, ATF2, ATF3, ATF4, ATG5, ATG7, ATP1B3, ATP7B, ATXN3, AVPR2, B2M, B3GAT2, B4GALT6, BAK1, BAX, BCL10, BCL2L1, BCL3, BCL6, BCL6B, BIRC5, BNIP3L, BRCA1, BRD4, BTK, BTN3A2, BTNL2, C1QA, C1QBP, C3, C5, CAB39L, CALHM6, CAMK4, CARD9, CARM1, CARMIL2, CASP3, CASP8, CASR, CAT, CBX3, CCL11, CCL19, CCL2, CCL21, CCL3, CCL3L1, CCL3L3, CCL4, CCL5, CCN1, CCNB1, CCND1, CCNE1, CCR1, CCR5, CCR6, CCR8, CD14, CD19, CD2, CD226, CD24, CD244, CD247, CD27, CD274, CD28, CD38, CD3E, CD4, CD40, CD40LG, CD44, CD46, CD48, CD5, CD70, CD80, CD86, CD8A, CD96, CDC23, CDC42, CDC7, CDCA4, CDK1, CDK3, CDK4, CDKN1A, CDKN2A, CEBPA, CFLAR, CGAS, CHRNA1, CHRNA3, CHRNA7, CHUK, CIB1, CISH, CKS1B, CKS2, CLDN7, CLEC11A, CLEC2A, CMKLR1, CNEP1R1, CNOT6L, CNOT7, CNR1, CNR2, COL18A1, COL4A2, COLEC12, COMMD1, CORT, COX10, CR2, CRADD, CREB3, CREB3L2, CREBBP, CRLF1, CRP, CRTAM, CRTC1, CSE1L, CSF1, CSF2, CSF3, CSF3R, CTLA4, CTNNB1, CTSS, CTU1, CUX1, CXCL10, CXCL12, CXCL16, CXCL2, CXCL3, CXCR3, CXCR4, CXCR6, CYBB, CYP1B1, CYRIB, DAPK3, DAXX, DCAF1, DCN, DCTN4, DDX3X, DEPTOR, DGKZ, DHX58, DHX9, DIABLO, DICER1, DIDO1, DKK2, DLK1, DMAP1, DNASE2, DNMT3B, DOCK8, DPH5, DPP4, DYRK1A, DYSF, E2F1, E2F2, E2F3, E2F4, E2F6, E2F7, E2F8, EBF1, EBI3, EFNA1, EFNA4, EGF, EGFR, EIF2AK2, EIF4B, EIF4G1, ELAVL1, ELK4, ELP3, EP300, EP400, EPB42, EPO, ERBB2, ERBB3, ERG, ERN1, ESR1, ETS1, EVL, EWSR1, EYA4, EZR, F2, F2RL1, FABP4, FADD, FAIM2, FAM168A, FANCC, FAS, FASLG, FBXL7, FBXO42, FCER1G, FCGR2A, FCGR2B, FGF10, FGF2, FHL2, FLI1, FLT3, FLT3LG, FOLR1, FOS, FOXM1, FOXO1, FOXO3, FPR2, FSCN1, FTH1, FXYD5, FYB1, FZD9, FZR1, GAB1, GAB3, GAD2, GADD45G, GAPDH, GAS2L3, GAST, GATA1, GATA3, GDF9, GFI1, GLIS2, GMNN, GNAI2, GNAZ, GNLY, GON4L, GPBP1, GPER1, GPX1, GRID2, GSTA4, HAS1, HAVCR2, HCST, HDAC1, HELLS, HERC5, HGF, HIF1A, HIF1AN, HLA-A, HLA-B, HLA-DPA1, HLA-DPB1, HLA-DRB5, HLA-G, HMGB1, HMGN5, HMOX1, HNF4A, HOXA11, HOXA3, HOXA9, HRAS, HRH3, HSD11B1, HSF1, HSPA5, HSPG2, HYAL1, ICAM1, ICAM3, ICAM5, ID2, ID3, IFI16, IFIH1, IFIT1, IFNA10, IFNA14, IFNA16, IFNA17, IFNA2, IFNA21, IFNA4, IFNA5, IFNA6, IFNA7, IFNA8, IFNAR1, IFNAR2, IFNB1, IFNE, IFNG, IFNGR1, IFNGR2, IFNK, IFNL1, IFNL2, IFNL3, IFNL4, IFNLR1, IFNW1, IFRD1, IFT57, IGF1R, IGF2, IGFBP3, IGK, IKBKB, IKBKE, IKBKG, IKZF1, IKZF2, IKZF3, IL10, IL10RA, IL12A, IL12B, IL12RB1, IL13, IL15, IL17F, IL17RA, IL18, IL18R1, IL19, IL1A, IL1B, IL1RN, IL2, IL21, IL24, IL25, IL27, IL27RA, IL3, IL31, IL32, IL33, IL4, IL4I1, IL5, IL6, IL7, ING1, INPP5D, INSIG1, INSR, IRAK1, IRAK4, IRF1, IRF2, IRF3, IRF4, IRF5, IRF7, IRF8, IRF9, ISG15, ITGA4, ITGAE, ITGAL, ITGB2, ITGB4, ITGB7, ITK, JAK1, JAK2, JUN, JUND, KAT5, KDM1A, KDM2B, KDM5B, KDM6B, KDR, KHDRBS2, KIDINS220, KIR2DL4, KIT, KITLG, KLF2, KLF5, KLK4, KLRB1, KRAS, KRT17, KY, LAIR1, LAMA5, LAYN, LBP, LCK, LCP2, LDLR, LECT2, LEF1, LGALS1, LGALS8, LILRB4, LIN9, LITAF, LONP1, LPCAT1, LRAT, LYN, MAP2K1, MAP2K3, MAP2K4, MAP2K6, MAP2K7, MAP3K1, MAP3K7, MAPK1, MAPK14, MAPKAP1, MAPT, MARCHF2, MAVS, MAX, MCM2, MCM3, MCU, MDM2, MED6, MEOX2, MICA, MICU1, MIF, MITF, MKNK2, MLANA, MLST8, MMP12, MMP7, MNT, MOG, MOS, MRC1, MSC, MSR1, MTOR, MTPN, MUC16, MXD4, MXI1, MYB, MYBL2, MYC, MYCBP, MYCN, MYD88, MYH6, MYOD1, MYSM1, NAMPT, NCOA2, NCOA3, NCR1, NCR3, NDUFA13, NEDD8, NEK7, NELFA, NELFB, NELFCD, NELFE, NFAT5, NFATC1, NFATC2, NFATC3, NFIL3, NFKB1, NFKBIA, NFKBIB, NFKBID, NFYA, NFYB, NFYC, NGF, NKX2-3, NLRP11, NLRP3, NLRX1, NMNAT1, NOD2, NOS2, NOTCH1, NOTCH3, NPLOC4, NPM1, NR1H2, NR1H3, NR3C1, NR4A1, NRAS, NRF1, NRIP1, NSD2, NSUN6, NUBP1, NUDT21, NUPR1, OGA, OGT, ONECUT1, ORC1, ORMDL3, OSM, OSMR, P2RX7, PAEP, PAF1, PARP1, PARP14, PARP9, PBRM1, PDCD1, PDE4A, PDE4B, PDLIM2, PDX1, PELI1, PGF, PGLYRP1, PGLYRP2, PGLYRP3, PGLYRP4, PHF10, PHLDA1, PIAS1, PIEZO1, PIK3CA, PIK3CG, PIK3R1, PIK3R2, PLAAT4, PLAU, PLAUR, PLCE1, PLCG1, PLCG2, PLP1, PML, PNPT1, PNRC1, POLDIP3, POLR2A, POU2AF1, POU2F2, POU5F1, PPARGC1A, PPIF, PPP2R5C, PPP3CB, PPP4C, PPT1, PRDM1, PRDM16, PRF1, PRKAA1, PRKAA2, PRKCA, PRKCD, PRKCQ, PRKCZ, PRKD1, PRL, PRMT1, PRNP, PRPF4, PRR5, PSEN1, PSEN2, PSMB4, PSMB7, PSMD8, PTEN, PTGER2, PTGER4, PTGES, PTGS1, PTGS2, PTPN22, PTPRC, PTPRH, PTX3, RABL6, RAC2, RAET1E, RAET1G, RAF1, RAP1B, RAPGEF1, RARA, RARB, RARRES2, RASGRP1, RASGRP2, RASSF10, RB1, RB1CC1, RBL1, RBL2, RBM5, RBX1, RDH8, REL, RELA, RETNLB, RGS10, RHO, RICTOR, RIGI, RIPK1, RIPK2, RNASE1, RNASE2, RNASEH2A, RNASEH2B, RNF216, ROR2, RPL19, RPL22, RPS6KB2, RPS9, RPSA, RRP1B, RTN4, RUNX1, RYR3, S100A6, S100A8, S100A9, SAC3D1, SAFB, SAMHD1, SAMSN1, SASH1, SATB1, SCARA3, SCARA5, SELP, SELPLG, SERPINB2, SERPINE1, SERPINE2, SGPL1, SH2D1B, SH3RF1, SHARPIN, SHOX, SIN3B, SIRT1, SIRT3, SIRT7, SKIL, SLAMF1, SLC15A4, SLC31A1, SLC39A13, SLC5A8, SLC6A1, SLC7A8, SLC9A3, SLC9A9, SMAD7, SMARCA2, SMARCA4, SMARCB1, SMOC2, SMPX, SMYD1, SMYD5, SNAP91, SNCA, SNRPN, SOCS1, SOCS3, SOD1, SOX1, SOX11, SOX3, SP1, SP110, SPHK2, SPI1, SPIN1, SPINDOC, SPN, SPRY1, SPRY2, SRC, SRSF1, STAG2, STAT1, STAT2, STAT3, STAT4, STAT5A, STAT6, STING1, STK11, STUB1, SULT2B1, SUMO2, SUMO3, SYK, SYVN1, TAB1, TAC1, TAF1, TAL1, TAP1, TASP1, TBK1, TBX2, TBX21, TCF3, TCF4, TCF7L2, TCOF1, TERT, TF, TFAP2A, TFAP2C, TFAP2D, TFDP1, TFPI2, TFRC, TGFA, TGFB1, TGM2, THRA, TICAM1, TICAM2, TIFA, TIRAP, TLE3, TLR2, TLR3, TLR4, TLR6, TLR7, TLR9, TNC, TNF, TNFAIP3, TNFRSF12A, TNFRSF1A, TNFRSF1B, TNFRSF25, TNFRSF6B, TNFRSF8, TNFRSF9, TNFSF10, TNFSF11, TNFSF14, TNK1, TNNI3, TOB1, TONSL, TP53, TP63, TP73, TRAF2, TRAF3, TRAF3IP2, TRB, TREM1, TREX1, TRIM24, TRIM28, TRIM38, TRIM5, TRIM50, TRIM67, TRIM8, TRPC6, TRPM2, TRPS1, TRPV4, TRRAP, TSC1, TSC2, TSC22D3, TXK, TYMS, TYR, TYROBP, UBA7, UBN1, UCHL1, UCHL5, UCP1, UFD1, ULBP1, ULBP2, ULK1, UNC93B1, URI1, USP13, USP15, USP18, VASP, VCAN, VCP, VDR, VEGFA, VHL, VIP, VIPR1, VIPR2, VPS4B, VSIR, VTCN1, WAS, WNT2, WNT5A, WTAP, WWTR1, XAF1, XBP1, XRCC6, YAP1, YWHAQ, YY1, ZAP70, ZBP1, ZBTB16, ZBTB17, ZBTB7B, ZFP36, ZFP90, ZG16, ZNF326, ZNF385B, ZNF395, ZNF613, ZNF683, ZP3, ZRANB1, ZYG11A, ZYG11B
Column: Table_1.xlsx-Upstream_regulators-Upstream_regulator_analysis_of_the_434_constituent_module_genes

Genes (495): ABCA4, ABCG1, ACKR1, ADAM15, ADCYAP1, ADIPOQ, ADORA3, AGT, AIMP1, AIMP2, AIRE, AKT1, ALKBH5, AMHR2, ANG, ANGPT2, APLN, APOE, APP, ARHGAP31, ARID5A, ARID5B, ATG7, ATXN1, B2M, BACH2, BCL10, BCL6, BDNF, BMP10, BMP4, BRD2, BRD4, BTK, C3, C3AR1, C5, CALHM6, CARD11, CAV1, CBFB, CBX7, CBX8, CCL2, CCL3, CCL3L3, CCL5, CCR2, CCR5, CD14, CD2, CD200, CD209, CD244, CD28, CD38, CD3E, CD40, CD40LG, CD44, CD46, CD48, CD5, CD70, CD80, CD81, CD86, CD8A, CD96, CDKN2A, CEBPA, CEBPB, CHD4, CHUK, CISH, CITED2, CLEC2A, CLEC4G, CLOCK, CNR2, COMMD3-BMI1, CORT, CREBBP, CRTAM, CSF1, CSF2, CSF3, CTBP2, CTLA4, CTNNB1, CTSG, CUX1, CXCL10, CXCL12, CXCL2, CXCL3, CXCR6, CYCS, CYP1A1, CYP1B1, DDR1, DEF6, DEPDC1, DEPTOR, DICER1, DNMT3B, DOK3, DUSP1, DUSP16, EBF1, EBI3, EED, EGFR, EGLN1, EGLN3, EGR2, EGR3, EOMES, EP300, EP400, ERBB2, ERVW-1, ETS1, EVL, EZH2, F2R, F2RL1, FAS, FBXO42, FCGR2A, FEV, FGF2, FHL2, FLI1, FN1, FOS, FOXL2, FOXN1, FOXO1, FOXO3, FOXP3, GAD2, GATA1, GATA2, GATA3, GFI1, GFUS, GLI2, GNAI2, GNAI3, GNAZ, GNB1, GNL3, GPX1, HAVCR1, HDAC1, HGF, HIF1A, HLA-A, HLA-DPA1, HLA-DPB1, HLA-G, HLX, HMGB1, HNRNPA2B1, HOXA9, HRAS, HRH3, HSP90AA1, HSP90B1, HSPD1, HTT, ICAM1, ICOS, ID2, ID3, IFI16, IFNA10, IFNA14, IFNA16, IFNA17, IFNA2, IFNA21, IFNA4, IFNA5, IFNA6, IFNA7, IFNA8, IFNAR1, IFNAR2, IFNB1, IFNE, IFNG, IFNGR1, IFNK, IFNL1, IFNL3, IFNLR1, IFNW1, IGF1, IGFBP3, IKBKB, IKZF1, IKZF2, IL10, IL10RA, IL11RA, IL12A, IL12B, IL12RB2, IL15, IL17A, IL18, IL1A, IL1B, IL1R1, IL2, IL21, IL25, IL27, IL27RA, IL2RA, IL3, IL33, IL37, IL4, IL5, IL6, IL7, IL7R, INHA, IRAK1, IRAK3, IRF1, IRF2, IRF3, IRF4, IRF7, IRF8, ITGA4, ITGA9, ITGAL, ITGB2, ITIH5, ITK, ITSN2, JAG2, JUND, KCNIP3, KDM1A, KDM2B, KLF10, KLF2, KLF4, KLRB1, KY, LAMA2, LAMP1, LGALS3, LILRB1, LITAF, LMNA, LPL, LYL1, LYN, M6PR, MAF, MAFB, MAP2K1, MAP3K3, MAP3K8, MAPK1, MAPK14, MAPK8, MAPK8IP1, MAPK9, MED21, MED7, MICA, MIF, MKNK1, MLANA, MLX, MLXIP, MNT, MOG, MRC1, MRGPRX2, MRTFA, MRTFB, MSN, MST1R, MSTN, MTA2, MYC, MYD88, MYL11, MYOD1, NCF1, NCR1, NCR2, NCR3, NEDD9, NFATC1, NFATC2, NFKB1, NFKBIB, NKX2-3, NLRP3, NLRX1, NOD2, NOTCH1, NPC1, NQO1, NR1H2, NR1H3, NR3C1, NR4A1, NRAS, OGA, ORAI1, OSM, OTX2, PAEP, PARP1, PAX5, PCGF2, PDCD1, PDE4B, PDLIM2, PDX1, PELI1, PEX19, PF4, PGLYRP4, PI3, PIK3CD, PIK3R1, PIM1, PIM2, PIM3, PNPT1, PPARG, PPP2CA, PPP2R5C, PPT1, PRDM1, PRKCQ, PRKD1, PRPF4, PSMB10, PTGER2, PTK2, PTPRC, PURA, PYCARD, RAET1G, RAF1, RAG1, RAP1B, RASGRP2, RB1CC1, RBCK1, RBPJ, RC3H1, RDH5, RDH8, REL, RELA, RGS10, RGS9BP, RHOA, RIF1, RIPK2, RNASE1, RNASE2, RNF2, RNF31, RUNX1, RXFP1, S100A4, S1PR1, S1PR2, S1PR3, SAMSN1, SATB1, SCARB1, SDC2, SELPLG, SERPINE1, SERPINE2, SH2D1B, SH3RF1, SIN3A, SIN3B, SIRT1, SIRT3, SLAMF1, SLC6A1, SLC7A8, SMAD1, SMAD2, SMAD3, SMAD4, SMARCA4, SMARCC2, SMPD1, SMURF2, SOCS1, SOD1, SOX11, SOX2, SOX4, SP1, SPHK1, SPHK2, SPN, SPRY2, SRC, STAT1, STAT2, STAT3, STAT5A, STAT6, STING1, STK35, SYVN1, TAC4, TBK1, TBX21, TBX3, TCF3, TCF4, TCF7L2, TCFL5, TCIRG1, TGFB1, TGFB2, TGFB3, TGFBR1, TGFBR2, TGM2, TICAM1, TICAM2, TIFA, TIGIT, TIRAP, TLR1, TLR2, TLR3, TLR4, TLR6, TLR7, TLR9, TNC, TNF, TNFRSF1A, TNFRSF6B, TNFRSF8, TNFSF11, TNFSF14, TNFSF4, TNFSF9, TNNI3, TONSL, TOX2, TP53, TP63, TPP2, TRAF2, TRAF3, TRAF3IP2, TRB, TREM1, TRIM72, TRIP12, TXK, TYR, TYROBP, ULBP1, ULBP2, USP20, VCP, VEGFA, VIP, VIPR1, VLDLR, WNT3A, WWP2, XRCC6, ZBTB16, ZBTB48, ZBTB7B, ZEB2, ZNF202
Column: Table_3.xlsx-Upstream_regulators-Upstream_regulator_analysis_of_149_genes_significantly_up-regulated_in_PLHIV_versus_HC_and_known_to_interact_with_each_other
Caption: systems. This interactome showed enrichment of immune response pathways ( Supplementary Figure 5 , **Supplementary File 3**)  All upstream regulators and Reactome pathways of the 149 genes that are significantly up-regulated in people living with HIV versus healthy controls and known to interact with each other  Click here for additional data file

Paper: PMC7959740
